Paper: PMC11414739
Source: Rummagene, which extracts columns of genes from supplementary tables. Genes are given as human symbols even where the study used another organism, and not in the table's order.

Column: sciadv.adj4122_sm.pdf-0-Gene_name
Genes (15): RUNX1, COX7A1, ZKSCAN3, CPEB1, CSF1R, DKK3, LCN2, CDKN1A, MANF, LGALS3, SHANK3, CLK1, RPS28, CCR2, FOS

Column: sciadv.adj4122_sm.pdf-0-Gene_name_1
Genes (15): CLU, CD82, PSMB5, CD2AP, TYROBP, FGFBP1, HMOX1, NFIL3, TBCA, P2RX4, ATF6, HES1, TXN, PYCR1, MGP

Column: sciadv.adj4122_sm.pdf-0-Gene_name_2
Genes (14): CEACAM1, FBXL20, PER3, CDH23, MDM4, IDH2, CD38, FASN, GPR27, PLAGL2, EFNB2, PLA2R1, CNTNAP2, NTN4
